Gene lists read by software from the paper's tables and supplementary files (Rummagene). Names were converted to human gene symbols, whatever the organism studied; row order is not kept.

Genes (6): CYP2C19 CYP2C9 CYP2D6 CYP3A5 CYP4F2 DPYD
Column: CPT-117-278-s001.pdf-1-Unnamed_1

Paper: PMC11652815
